Gene lists read by software from the paper's tables and supplementary files (Rummagene). Names were converted to human gene symbols, whatever the organism studied; row order is not kept.

Genes (13): TIMP1 FSTL1 CD9 MMP9 GAPDH NOTCH1 HES1 TP53 CD63 CDKN2A TSG101 SIRT1 MMP1
Column: 41392_2024_1993_MOESM1_ESM.docx-2-Antibody_name

Paper: PMC11522688
